Paper: PMC5326686
Gene lists read by software from the paper's tables and supplementary files (Rummagene). Names were converted to human gene symbols, whatever the organism studied; row order is not kept.

Column: v1.xml--Gene
Genes (13): EIF5B, H2AC11, H2AC25, H3C1, H4C1, H4C16, H4C8, HSPA5, NUCLEOLIN, PARP1, PRPF6, PSMB10, RPS19
